Gene lists read by software from the paper's tables and supplementary files (Rummagene). Names were converted to human gene symbols, whatever the organism studied; row order is not kept.

Genes (1317): MYC, C8G, TREX1, ABCG1, TBKBP1, AP3B1, SLAMF7, NLRP9, GAB2, FOXO1, TRAF2, ATG12, CD27, ATF2, CAPZA1, GATA3, PPP4C, CXCL2, SMARCA2, VAV3, CYFIP2, IFRD1, LY96, SLC15A4, LAT, DDX21, TREML2, BIRC3, POLR2F, SLX4, IL9R, NOX4, MAPKAPK3, NFATC2, IFIT2, TRIM11, LGALS4, CRISP3, ADAM33, PIK3CG, IL34, PRKACA, IL17F, TRIM26, AGO3, CD300A, IL13RA1, ELF4, C1QC, FREM1, C4B, HSPA1A, SCAMP5, SCN5A, NCKAP1L, TRIM61, BDKRB2, MAPK10, PIAS3, IL22RA2, F2RL2, EGR1, IFNAR2, PPP2R5D, IPO7, ELAVL1, TREML1, ACE2, ZC3HAV1, CARD11, IKBKE, PTGES2, CEBPE, TRIM7, PGLYRP4, PTX3, CDC42, ZMYND11, IL32, BCL2L1, MST1R, SMAP2, POLR1D, PTMA, CLEC1B, USP4, PQBP1, GATA6, ISG15, STAT5B, PELI1, NLRP12, HSP90B1, S100B, MID1, SREBF1, MYO1C, TRIM5, RELA, CR1, NLRP7, TRIM25, FLT4, TRAF6, LAT2, PADI4, FCGR2A, TICAM2, ATG9A, CHGA, ITGA3, CCR6, C3, DR1, MAP2K1, APOBEC3A, IRF7, CRP, MBL2, PAK2, NR1H3, POLR2E, PRKX, PPP3CB, FGF6, DEFA1B, NR3C1, ABI1, SERPING1, IMPDH2, PRKAR2B, COLEC12, POLR3GL, TRIM45, PTCH1, CAMK2A, TREM1, NLRX1, CEBPA, TPST1, TIFA, TRPV2, TRIM65, CD180, IL1RAP, TMED7, KCNJ8, STUB1, HMGB3, HIF1AN, RCAN1, CNPY3, CHID1, EGF, UBB, TRIM31, ZBTB16, TRIM32, AQP3, GPER1, NFATC4, JUN, PTGER4, CCL5, RFTN1, ACTG1, DDX3X, ELF1, HCK, TRIM58, CFI, PHLPP1, XRCC5, UBE2W, FOXO4, C5AR2, RPS6KA5, UBA52, PHLPP2, CCR7, TRIM55, ELMO1, PRKAR1B, TLR3, BIRC2, XIAP, MAPK11, ECSIT, PLA2G2A, PLAUR, CCR3, PTK2, UBE2N, KRAS, WASF2, TREM2, DEFB127, PDE1A, PSMA7, PPARGC1A, DUSP6, CCR4, MAP3K8, PTEN, SH2D1A, CNOT8, PDGFRB, F2RL1, IFITM2, MLST8, EP300, THEM4, CD40, BTK, LBP, RPS6KA3, THBS1, CISH, HSPD1, MIF, BGN, HAVCR2, SDHAF4, HSF1, GSDMA, RNASEL, IRAK1, LIMK1, IFI6, IRAK2, PPARG, TRAFD1, DUOX2, CLEC4E, DTX4, MAP3K7, PTPN2, PRKN, POLR3K, MAP1LC3C, HLA-B, CD28, SENP2, XRCC6, MAPKAP1, BAIAP2, FGF7, SAA1, FGR, ARPC4, ERBB2, MARCHF5, ANXA4, IL17RE, CD46, ADIPOQ, CRK, KITLG, LGMN, EHMT2, ADCY1, PRKCE, B2M, SPHK1, FBXO9, IFNE, ADARB1, AIMP1, ADCY9, COPS8, ERBB3, BCL2A1, MUL1, TNFRSF18, TNFSF10, WASL, SPP1, TRAF1, RICTOR, TUFM, ARPC2, FGF20, ISG20, KL, TRIM66, TANK, IRF4, TRIM6, TOMM70, PIAS4, CXCL8, LCN2, FBXW5, IRS1, ITCH, AGO2, SYK, NRG4, VEGFA, TLR7, IFNA4, PDPK1, C6, DDX41, PGLYRP1, MAP2K4, FCN2, GRN, NRG2, ARPC5, NCKIPSD, AMFR, PLSCR1, ATG16L1, HDAC11, RIPK2, TXN, RPS6KA4, IFNL1, SRC, SIGLEC8, STAT6, DEFA4, CFTR, OTULIN, TRIM67, MX2, APP, RNF5, IL22, RNF135, HMGB2, SIRT2, MEFV, CARD9, TPT1, APOBEC3C, ERAP1, NLRP8, TRIM50, SMAD4, ARPC3, SIAH2, S100A10, MID2, IL31, CD1D, FGF19, MAP3K3, KLB, PIK3R1, C9, HSP90AB1, WDR62, TRIM9, NKIRAS2, KAT2B, IL19, DEFB4A, LGR4, SELE, IKBKG, TAB2, PGLYRP3, TNK1, STAT1, IL6ST, KLK1, POLR2H, ATG5, SLC25A46, CALCOCO2, RUBCN, ACHE, IFIT1, PDGFRA, AVP, ZFPM1, TLR2, IP6K1, MYD88, SIRT1, CSF1, CD300E, RAD21, CCNA2, FADD, SOS1, LRRFIP2, OTUD5, PTPN11, ITGB1, CAPZA2, HMGN2, CD8A, CYTIP, IRF9, MFN2, S100A9, ADGRE5, IRF8, ITGAX, VPS45, FPR1, RAC1, IL27, IRAK1BP1, E2F1, SRPK1, RIPK1, NFAT5, MR1, CTCF, C1QBP, ADCY2, SIGLEC7, GLRX, FOXA2, C4BPA, KPNA1, MDM2, IL6, LTBR, PIN1, CD5L, POSTN, DOK3, E2F6, RAG1, BRS3, EIF2AK2, RBCK1, SUGT1, IL25, FGF5, NKIRAS1, IL1RAPL1, F11, TICAM1, SIAH1, CFP, DICER1, IFNA6, NRROS, SIRPB1, NLRP1, CEACAM8, GSTM1, OTUB2, DHX36, UNC5CL, FLI1, SCAF11, MAVS, SIGLEC11, SEMA3A, UBA7, BCL2, EGFR, UNC93B1, FRS2, PURA, AGR2, KHSRP, TOLLIP, TRIM23, CXCR3, TRIB2, SIGLEC14, IGF1, YWHAB, NAMPT, NLRP13, CLEC4A, HRH4, EREG, SMAD3, MAPK9, NCK1, TNIP3, TPSB2, BCL10, CTNNB1, SIRPA, TRIM62, IL4, CYBA, GP2, LILRA5, STAT3, POLR3G, MRE11, IRS2, FGF1, CSF1R, BIRC5, MAPK7, IL1R1, CR2, IL3RA, KLRK1, CXCL9, PPP1CC, GPSM1, SERPINE1, IRF6, FZD1, TYRO3, TAX1BP1, HSPBP1, OAS1, CEBPB, PROCR, RAB11A, RGS2, APOBEC3H, TRIM60, PIK3C3, PCBP2, MYH9, WIPF3, EGLN2, TXNIP, IFNAR1, CGAS, SOCS3, NR1H4, TRIM15, PIK3CB, CCDC88A, PPP1CA, SIGIRR, NFKB2, G3BP1, SFTPA2, ITK, TRIM63, ATF4, PRKACB, RNF41, TRIM49, YES1, PIK3AP1, SMAD7, DYNC2I2, BTN3A2, ARRB2, IRF1, GLI1, IFNGR2, ELANE, DEFA1, ETS1, GAB1, PELI3, TRIM14, RGMB, PRKCQ, WAS, FOXA1, TNFRSF9, FANCC, PLCL1, NFKBIE, DUSP3, NLRP5, NCF1, FXR1, TRIL, OLFM4, RNF31, SIGLEC6, DDOST, LST1, ABL1, CD86, IFNA7, CAMP, MTA1, SLAMF8, GRB2, SLAMF9, HLA-DQB1, SRPK2, C1S, VDR, IFITM3, IGF1R, PDCD1, BCAR1, GRK5, IL21, CTSS, UBD, TRIM56, PDGFB, TRADD, IRF2, ORMDL3, GSTP1, AKAP10, AKIRIN2, CORO1A, PALM3, DHX58, NLRP11, VAV2, MFF, GRAP2, FGF9, SIVA1, MAP2K6, ITPR2, POLR1C, CASP6, GBP2, FGFR2, FCGR1A, VENTX, PRSS2, SPI1, KLRD1, PRKACG, NUP153, PIK3R4, IFIT5, F12, HLA-C, FGF10, TRIB3, TLR9, CFL1, RPL19, PRTN3, UCP2, NLRP3, APOBEC3G, CAMK4, RPS27A, APOL1, SREBF2, PARD3, ARPC1A, SNX27, POLR3F, AKNA, OAS2, IFNB1, EDN1, IL33R, TYK2, S100A12, CASP7, ITGB5, POLR3H, ADCY4, CTSH, HRAS, TP53, POLR3E, DEFB4B, SMAD6, PIK3R2, CD36, IFNA5, POLR3B, PKLR, FGFR1, CDK9, C4BPB, DUSP1, CXCR2, PLEC, MAPK8, PANX1, NLRC4, DEFB103A, POLR3C, ARG1, SPINK5, PTGES, CASP10, TRAIP, ANXA2, SOCS1, TNFSF9, MAPK14, NLRP14, FGF8, FGF16, TAB1, JAK2, SIGLEC9, ITGAM, NFKBIZ, EPS8, WNT2B, NFATC3, VASP, STIM1, BRK1, C8B, FCN3, TP73, PIAS1, ELMO2, UBE2V2, BPIFB3, APOH, MAPK1, CFB, C7, GJA1, IFI16, ULK1, DCD, WIPF1, ARHGAP15, TTC6, RAF1, ANXA1, MUC1, NLRC5, NRG1, ELMOD2, C1R, NR4A1, JAK3, CCL1, TIRAP, C4A, TRIM42, CTSK, BCL3, TLR10, NCKAP1, SLC22A3, BPI, LPCAT2, DHX9, GSK3B, SFTPA1, BST2, RARRES2, SARM1, CD3G, ADAM10, DEFB118, C1QA, LAIR1, CALM1, DCN, AAMP, GAS6, PROS1, ATF3, TRIM10, TNFRSF1A, CNOT4, MYO10, CLEC6A, TRAF3, FSTL1, TLR5, NLRP6, CXCL11, RANBP9, IFNA21, ADCY8, ELOC, ZC3H12A, IL2RG, BAD, FGF3, CD247, STAT4, CYLD, PMAIP1, APOBEC3F, CXCL14, TRIM47, CDK6, MAP2K3, IRF5, ERBIN, RNF125, TGFB1, CALM3, CASP8, TP63, SSC5D, FGF4, NFKBIA, IL10, AKT1S1, RETNLB, NOXA1, TIPE2, TAB3, C1QB, EFTUD2, MS4A8, VEGFC, PLCG2, NOD1, CLEC9A, ITGB3, ERBB4, IFITM1, ADCY5, CCNT1, IFNA8, IFNK, PML, PRMT1, PRKRA, TECPR1, PTAFR, XDH, GNAI3, ITGB2, UBE2D1, BPIFA1, SWAP70, ELOB, NLRP10, RELB, ITGAV, PKN1, PRKCG, ADCY6, PDCD1LG2, AGER, MAP3K12, BTN3A1, ATRIP, NRIP1, LEP, TNRC6C, LY86, MTOR, RPS6KB2, IL9, BECN1, C8A, CTSB, ARHGEF2, DUSP16, NLRP4, RSAD2, CRKL, ARF6, MAP3K1, F2RL3, PACSIN1, CAMKK2, MERTK, PPIA, HSPA14, IFNA2, PLTP, COPS5, SCARF1, DEFB1, DDIT3, IFNW1, CD55, F2R, IL13, CLEC4M, GRK2, MAP3K4, ASCC3, GATA4, FYN, IFNA10, PLD2, DMBT1, PLG, YY1, FGF2, STAT5A, CAV1, CTSL, SCGB3A2, LRRK2, PLPP4, RACK1, CREBBP, DDX1, LILRA2, IFNA16, CSF2RB, IRF2BP1, CD37, DUSP7, APOA1, SHC1, C5AR1, CCR2, KIT, LGALS1, CD53, LPP, IRF3, DHCR24, BTC, GPR33, APOBEC3B, TRIM36, KLRG1, USP17L11, WFDC12, PPP3CA, ADCY7, NCR2, CD14, HSP90AA1, CD300LB, PSTPIP1, DUSP4, CD274, LTB4R, PRKCA, MAFB, TLR4, REST, IDO1, PPARGC1B, HNRNPL, BTN3A3, TRAT1, IRAK4, CDKN1A, LILRB3, LZTS1, TLR6, LGALS8, ZBP1, GOPC, CD209, JAM3, SOCS6, SMARCE1, PIAS2, STAP2, CEACAM1, SHARPIN, ART1, FGF17, SLC2A11, INSIG1, DEFA6, IFNL2, HACE1, AZI2, USP7, SNCA, PDE12, TNRC6B, YWHAE, IL18R1, MX1, CLEC5A, HMOX1, IL17C, PPP3R1, HDAC2, RCOR1, AICDA, PLK1, FOS, NOTCH1, DEFA5, IL12A, RASGEF1B, PYDC1, MASP2, EIF4E, RASGRP1, CD63, CD200, PLXNA4, C1RL, RAC2, CAPRIN1, SELENOK, EPOR, IL33, AXL, CTSD, MAP3K5, IL2RB, TPP2, FGF23, MFN1, UBE2V1, IFNA1, TRIM28, CXCR1, S100A8, PTPN6, GSK3A, POLR2L, CFD, CBL, SIKE1, RB1, TEC, HAMP, SDC4, LRRFIP1, CALCA, AGO4, NOS2, MAP4K2, AGO1, NUP214, RPS19, CD19, C1QTNF3, NAIP, POLR2K, PDGFA, TNRC6A, ELK1, NTN1, INPP5D, PTK2B, LGALS9, MS4A2, FGF22, IL1R2, PRSS3, SQSTM1, IL4R, PDE1B, TRIM8, SPON2, AIM2, MAPKAPK2, ACAA1, RIGI, ACAP1, TLR8, NOX1, ZFPM2, HMGB1, CMA1, ING4, LGALS3, IFNG, WNT9B, IL23A, RHBDF2, CTSG, ANGPT1, CLEC7A, SYP, TCF4, HOXA9, TRIM27, REL, ERN1, PDE1C, CLU, SMARCA4, TRIM13, DDX60, IL2, FPR2, CLTC, LGALS2, VTN, FOXO3, NFKBIB, MMP7, LY9, PAK1, TRIM21, THRB, IL18, NFATC1, SERPINB9, MAP2K7, OPTN, TRAF5, NFKB1, USP2, UBE2L6, NFE2L2, MSR1, SKP2, RPS6KA1, CARD6, GNAI2, HRG, DEFB103B, FCER1G, DEFA3, TRIM38, RNASE7, SIGLEC10, MYH2, FCER1A, HDAC1, NLRC3, BMX, HBEGF, MICA, RUNX3, UBE2D3, IL12B, DHX33, TRIM24, FGFR3, JCHAIN, XBP1, IFNA17, MKNK1, CD300LF, ICAM1, CDKN2A, TNFSF11, VAV1, NFIL3, DOCK1, DUSP10, IRGM, IL37, TSC1, CEBPD, FCGR3A, VLDLR, GNB2, CLEC4C, ELP2, UBQLN1, SAMHD1, CD22, ABCA1, HIF1A, ZBTB1, IL1B, ACKR2, MEF2C, TRIM37, RNASE3, NUMBL, BID, TRIM35, ADAR, IGLL5, ITPR1, PRKDC, UCHL1, CSK, OTUB1, PLA2G4A, MALT1, MSRB1, STAT2, UBE2D2, NDUFA13, NRAS, PRKCD, SLAMF6, RPS6KA2, CXCL10, TSC2, ATF1, POLR3D, CACTIN, GSDMB, IFNGR1, IFI27, TRIM22, MMP9, FCN1, MEF2A, PIK3CD, TNF, WIPF2, NR4A3, IL17A, JAK1, MOV10, CASP9, POLR3A, CORO2A, WNT3A, NOD2, ADAD1, UBC, FFAR2, CD80, CASP1, ACTR2, MARCO, TNFAIP3, PRKAR1A, SFTPD, PGLYRP2, TRIM71, KCNIP4, C2, IFNA13, AIP, CLEC10A, NCF2, SCARB1, HERC5, CD4, PRKCSH, P2RX7, SIGLEC15, ADRB2, AIRE, TRPM2, CREB1, PTPRC, RIPK3, LCP2, ILF3, TLR1, S100A7, NEU1, CFLAR, MRGPRX2, KDM1A, APCS, CLEC4D, TYROBP, MAPK3, TBK1, CXCL12, IRAK3, P2RY14, CCL2, OAS3, ITPR3, AGFG1, IFNL3, CDK1, ADCY3, PELI2, ANO6, DUOX1, CARD16, FGFR4, PIK3CA, SNAP23, TNFRSF12A, TSC22D3, CFH, CD59, PLCG1, LYN, PLA2G6, DAB2IP, FGF18, CXCR4, APOBEC3D, RXRA, LCK, AKT1, STING1, NXN, SLAMF1, CTLA4, IFIH1, VNN1, ACTR3, SIGLEC1, PRKD1, C5, DLK1, PCBP1, CHUK, RORA, AHR, ANKRD17, EDIL3, GZMM, SOCS2, NLRP2, TKFC, CALM2, MMP8, CRCP, RAD23A, ACTB, IL15, CDKN1B, CCL17, DNM1L, TNIP1, IKBKB, IL36R, MASP1, PYCARD, MAP2K2, PRKAR2A, CYBB, AHSG, RUSC1, IL1A, CTNNAL1, COX5B, CASP4, MAP3K14, IFIT3, IFNA14, KLRC2, TNFRSF1B, PTGS2, SOCS5
Column: 13578_2024_1322_MOESM6_ESM.xlsx-Sheet1-Unnamed_1

Genes (1316): AAMP, DHX58, MAP2K3, AIP, F2RL2, PRKAR1A, CD86, GNAI3, GSK3B, HMGN2, MAPK1, IL9R, PLK1, SHC1, LZTS1, MSR1, EIF2AK2, TNIP3, OLFM4, USP17L11, NRG1, POLR2F, DDX41, ZMYND11, MYO1C, AP3B1, REL, RPS19, IL22, IFNAR2, IL6, PRKAR2A, GAB2, PRKX, CREBBP, MFN1, ATF3, SOS1, RIPK3, CTSS, MBL2, PRKD1, IRGM, IL1B, SUGT1, TYK2, BID, ACTG1, CD55, C3, IFNA10, MEF2C, PRKN, SPP1, MAPK7, CD5L, HDAC2, CXCR1, ECSIT, OAS3, CTSB, GRB2, FGF3, MX1, TRIM10, PLA2G4A, CD1D, IRAK3, TNIP1, S100B, HAMP, CDC42, CAMKK2, PTCH1, DDOST, SIGLEC8, PPARGC1B, CTSD, CD300E, MLST8, DDX1, PROS1, MASP2, TRIB3, CCR6, FGF22, B2M, ITPR3, CNPY3, TNFSF9, F12, CCR2, TLR4, ADCY6, C7, FGF10, MID1, PPP4C, CTCF, LCN2, DDIT3, TREM2, MMP8, ISG15, TRIM27, PTK2, TRIM9, NFE2L2, BIRC3, CDK1, BPIFA1, SFTPA2, LPCAT2, ELP2, ITPR2, NFIL3, IRF2, IL13RA1, TRAIP, CXCR4, USP4, TLR2, CD274, CALCA, MAPK9, APP, APOBEC3D, INSIG1, POLR1D, FGF18, RSAD2, AICDA, CYBB, XIAP, PHLPP1, MYO10, FCN3, TRIM60, APOBEC3B, CLEC4C, CASP4, BPI, CD53, TSC1, SIGLEC11, TRIM25, TLR1, CTSK, FGF20, MICA, APOL1, IRF6, PDE12, KL, CASP1, LEP, PIK3R4, TTC6, PELI3, AKT1S1, CYLD, CDK6, TECPR1, AIRE, STUB1, VDR, RARRES2, SCARF1, APOBEC3F, HAVCR2, DUSP1, ELF1, TPST1, IFNL1, SIRT1, NCF1, IKBKB, MERTK, HMGB3, UBE2D2, PTGES2, RNASE3, DHX9, TCF4, CAPZA2, PDPK1, DUOX1, TRPV2, IFNGR1, DOK3, PTX3, RAD21, PIK3R2, PGLYRP3, CFH, HACE1, LILRB3, PIN1, SLC22A3, TRAT1, HSPA14, ITGAV, POLR3K, P2RX7, NFKBIZ, IL36R, BCL10, RANBP9, IL17RE, RIPK2, PPARG, IL12A, BCL2L1, EDN1, MAPK14, G3BP1, CAPZA1, FGR, LRRK2, NR1H4, TRIM22, IP6K1, SHARPIN, PRKCQ, AIMP1, CTLA4, LPP, CLEC4D, C1QB, S100A10, GPSM1, TNRC6C, ACHE, APOA1, SIAH1, LCP2, ADAM33, TLR8, THBS1, POLR1C, C1QTNF3, PDCD1, MYH9, GOPC, CD36, TAB1, GAS6, ARRB2, HLA-C, CNOT4, ADAR, CDKN1A, C4B, ORMDL3, DEFA1B, CXCL8, LBP, IFNA17, TLR3, AKNA, RPL19, BCL2, RPS27A, CR2, AGO4, RUNX3, GLRX, TLR6, MALT1, IL10, IRF7, ARPC1A, HDAC11, SLC25A46, CHUK, SOCS6, BECN1, SCN5A, IL4, COX5B, TRIM67, IGLL5, FGFR3, LYN, PSMA7, POLR3E, PRTN3, ATG5, SLAMF6, FGF5, E2F1, TREML1, IFI16, POLR3A, DCN, ARF6, TRIM66, POLR3F, CD80, OAS2, SERPINB9, WAS, PGLYRP4, AXL, CALM3, KLRG1, RNASE7, CD8A, DUSP4, MAP2K4, SCGB3A2, THRB, PYDC1, CEBPD, SIRPA, CLEC9A, MX2, CLEC5A, MAP4K2, ADRB2, DCD, NFKBIB, CAV1, MASP1, HRAS, BAD, RIGI, PLCG2, CBL, IL4R, IFITM2, CD63, RAC2, MS4A8, LGR4, FGF2, GJA1, ZBTB16, POLR3B, ADIPOQ, OPTN, TRIM49, REST, RHBDF2, NOD2, IL18R1, ANGPT1, MMP9, TP73, NFKB2, PLCL1, CDKN2A, FGFR4, HNRNPL, IRF1, UCP2, RPS6KA5, TLR9, SMAP2, GSTM1, YES1, IFNGR2, IL12B, LAT, KIR3DL2, C4BPB, JUN, NLRC4, BMX, ACTR2, FGF6, USP2, TRAF1, MAP3K8, IFNA14, LGMN, POLR3D, ITK, MAP2K1, AHSG, RIPK1, VEGFA, SOCS5, SIGLEC5, ATG12, PPP2R5D, RACK1, NRIP1, SQSTM1, ITCH, EGF, TNK1, C1R, CXCL14, NCK1, IL23A, CAMP, IL1R1, IRF2BP1, LRRFIP2, IFITM3, IL25, UBE2W, PIK3AP1, CEBPA, SENP2, CMA1, BIRC5, OAS1, IL2RG, SIGLEC15, SRPK1, CASP6, MAP3K3, HIF1A, CASP8, PSTPIP1, ADAM10, CD180, NFATC3, TREM1, EREG, PARD3, AZI2, GSTP1, ANXA4, IL18, TANK, HLA-B, IFIH1, TNFSF10, PRKCE, HSP90AA1, SIAH2, DTX4, ANXA2, PLD2, ICAM1, IGF1, EIF4E, IL31, CD4, EGLN2, MAPK3, PIK3CD, YWHAB, OTUB1, ZFPM1, CFTR, PLEC, CD19, ATF2, BTK, NLRP3, NR1H3, LGALS4, LGALS1, SMAD4, CD300LB, NLRP7, XRCC6, ITGAX, MEF2A, IRAK2, RNF135, SCAMP5, TPT1, IFIT5, SIRPB1, CAPRIN1, RCAN1, APCS, MAPK8, ERBB2, FGF1, TNF, CALM2, TAX1BP1, BRS3, ERBB3, UBE2D1, CRP, FREM1, CFP, PRKACB, CTNNB1, F2RL3, CASP10, AKT1, CALM1, AGER, TXNIP, CREB1, SAA1, PCBP1, FFAR2, CXCL2, ZBTB1, IL17C, DHX36, SDHAF4, GPR33, IRS1, DHCR24, DOCK1, IFNA8, SSC5D, SELE, RETNLB, PIK3R1, IFNA2, PKN1, SEMA3A, PAK1, ULK1, SPHK1, ITGB3, CGAS, IL6ST, FGF16, SREBF1, PPP3CB, TRAF2, FOXO3, NUP214, CTSG, PACSIN1, ELK1, DEFA3, GZMM, TUFM, NOS2, DMBT1, RASGRP1, CASP7, NLRP13, IL15, ELAVL1, NR4A1, CCL17, CASP9, C5, CALCOCO2, ERBB4, DUSP16, LTB4R, CCDC88A, CCL2, CYTIP, APOH, DDX21, UBE2V2, PTGS2, FPR2, RBCK1, KPNA1, TEC, IL33, RPS6KB2, FOXA1, SCARB1, TRIM65, UBE2V1, AGFG1, TICAM2, KCNIP4, HSPD1, ATG9A, ARPC3, DEFA4, CASP12, F2RL1, WDR62, IFNAR1, ISG20, STING1, TICAM1, TP63, ARPC4, CLEC4E, ITGB1, ZFPM2, CD59, MAP3K12, IL17A, BTN3A3, IKBKE, COLEC12, IL13, CFI, HCK, UNC93B1, MKNK1, XBP1, OTUB2, IRF3, UBE2N, TRIM56, IFNA16, NDUFA13, SLC15A4, ING4, FGF19, DUSP7, VASP, NUP153, TMED7, NLRP14, APOBEC3C, CXCR3, LILRA5, LAIR1, TRAFD1, TNFRSF9, XDH, IDO1, LST1, RUSC1, TRIM13, RAD23A, AQP3, CFD, STAP2, NFKB1, RNF31, NLRP10, ERBIN, CEACAM1, PTMA, VAV3, UBC, MUL1, TRIM8, TRAF5, FGF9, MTA1, LGALS8, IRF4, CCR7, NLRP6, ELF4, COPS5, TNRC6B, TRAF3, SYK, FSTL1, RFTN1, UBA52, IKBKG, DEFA1, PPIA, IFIT1, FPR1, LRRFIP1, MDM2, PIAS1, PDGFRA, PRKAR2B, PDE1A, SMAD3, EHMT2, TRIM55, PLAUR, OTUD5, NOX4, NRG2, TRIM63, PRKAR1B, CYBA, NFKBIA, JAM3, FGF7, PLA2G6, DEFB4B, GRK5, MRGPRX2, SLAMF7, ADCY7, GP2, STAT6, CNOT8, MAPK11, TNRC6A, ITPR1, LY9, TRIM23, IFNA4, HSPA1A, HSF1, SLX4, HERC5, CXCL9, SARM1, FANCC, PURA, SYP, DLK1, NFATC2, MAP3K1, IFIT3, LGALS3, TSC2, CXCL11, CACTIN, SRC, TREX1, GAB1, IL17F, GRN, MAP3K7, PTPN11, HOXA9, RUBCN, NLRP2, FBXW5, FGF8, SMARCE1, PALM3, NR3C1, DEFA5, WNT9B, IFIT2, IFITM1, C5AR1, HMGB2, IL1R2, UCHL1, C1QBP, ELOB, SNCA, ELMO2, IL1RAPL1, DEFB4A, USP7, IFNA5, DEFB103A, KLK1, NCR2, TNFSF11, BTC, TIFA, IL3RA, NUMBL, RPS6KA4, AMFR, FBXO9, SMAD6, VNN1, RORA, SOCS1, OTULIN, MAP3K4, DHX33, IL22RA2, F2R, CFB, CARD9, PELI2, ANXA1, PQBP1, CD28, COPS8, NEU1, FOXO1, IRAK1, MEFV, PPP3R1, WIPF3, SCAF11, MAP2K6, ACE2, NOTCH1, GSDMB, PTPRC, SIKE1, MID2, NCKAP1, TNFRSF18, PTGES, TP53, NLRP1, PDGFB, RAC1, HRH4, C1S, TSC22D3, CCNT1, KLRD1, PML, BRK1, IRF5, DUSP3, GATA3, UBE2L6, TIRAP, CD3G, ADAD1, XRCC5, SDC4, CRK, PRKRA, BTN3A2, HMOX1, SPON2, PGLYRP1, CTNNAL1, DR1, AGO2, CARD16, PDGFA, CRCP, PLSCR1, TRPM2, CYFIP2, ELOC, MAP2K7, NFAT5, UBE2D3, DDX3X, DDX60, CLEC4M, SIGLEC9, WNT2B, APOBEC3H, CCNA2, POLR2L, NLRC5, RCOR1, RNASEL, TRIM28, VLDLR, CD247, ARHGAP15, GBP2, APOBEC3A, C4A, POLR3H, TLR10, FADD, C9, PTK2B, LIMK1, PPP1CA, RNF41, RGMB, EPOR, MYH2, GNB2, ADARB1, CD40, IFNL2, NKIRAS2, NXN, FLT4, RPS6KA1, ERAP1, AIM2, SFTPA1, NOX1, EDIL3, PIK3CG, PMAIP1, FGFR2, AKAP10, IGF1R, JAK2, PADI4, SIGLEC10, TNFRSF12A, DUSP6, HLA-DQB1, EP300, CD22, LY96, HSP90AB1, RNF125, CAMK2A, TRIM58, CD209, PLG, SWAP70, PRSS3, TLR5, WASL, TRIM11, BCAR1, SREBF2, TRIM50, MAPKAPK3, NLRP11, TRIM24, S100A12, ADCY5, FOXO4, FGF17, RICTOR, AKIRIN2, TRIM42, CSF1R, FXR1, TRIM62, SPI1, YY1, SMARCA2, TAB3, CORO2A, PCBP2, CXCR2, ACTB, GRK2, NTN1, HIF1AN, IL21, INPP5D, VAV2, IMPDH2, C1QC, POLR2H, SOCS3, P2RY14, KHSRP, AGR2, SPINK5, TRIM6, IFNK, IFNA1, ELANE, TNFRSF1B, TRIM5, ZC3H12A, MYD88, CD200, TXN, IL2RB, IL2, RAG1, BCL2A1, ARHGEF2, ABL1, RGS2, PPP3CA, POLR2K, MAP2K2, ITGAM, ABI1, TKFC, SRPK2, MST1R, TYROBP, STAT3, WFDC12, MAVS, C2, IRAK1BP1, PANX1, KITLG, NAMPT, TBK1, CDK9, TREML2, STAT4, MAFB, ANO6, PIAS4, RXRA, PTGER4, TRIB2, CSK, TRADD, TRIM32, POLR3G, CLEC6A, CHID1, SERPING1, NLRP4, RAF1, FCGR2A, PRMT1, IFNG, NFATC1, NLRC3, BGN, ACAP1, LY86, TRIM38, CRISP3, VAV1, GATA4, NRROS, NFKBIE, CLEC1B, MSRB1, SEBOX, CXCL10, ZBP1, WIPF2, LCK, ASCC3, NFATC4, CD27, PRKCSH, SAMHD1, CD37, HMGB1, C1RL, F11, RAB11A, NRG4, TAB2, MYC, PTEN, CCL5, C8G, CHGA, SMARCA4, ERN1, PGLYRP2, CDKN1B, KLB, SH2D1A, TRIM36, NOXA1, IL34, IFNA6, PRKACG, SELENOK, IL9, AGO3, SLAMF8, WASF2, LILRA4, PLPP4, MRE11, TRIM35, PDE1B, PTAFR, SERPINE1, ATG16L1, IFI6, CFL1, NAIP, TRIM31, MTOR, POLR3C, TRIM45, SLAMF1, FYN, PROCR, SOCS2, IL27, IFNL3, CLEC10A, RPS6KA3, ABCA1, FGFR1, NOD1, JAK3, LTBR, ZC3HAV1, TRIM7, YWHAE, FCGR1A, PPP1CC, ATRIP, CISH, AVP, BTN3A1, TNFAIP3, FZD1, C8B, CTSH, BST2, TRIM71, CSF1, HBEGF, PPARGC1A, CLU, SIVA1, BPIFB3, ABCG1, CCL1, SNAP23, RELA, ADCY9, CSF2RB, ITGA3, CORO1A, STAT5B, EGR1, DEFB1, ADCY4, TRIM15, POSTN, ACAA1, RASGEF1B, POLR3GL, ARPC2, PDE1C, BCL3, VENTX, NLRP5, FRS2, CD14, PDCD1LG2, PIK3CB, CTSL, TIPE2, GLI1, KIT, SIGLEC6, TBKBP1, S100A8, EFTUD2, IRAK4, STAT1, TNFRSF1A, LAT2, MFF, ILF3, TLR7, C8A, FGF23, WNT3A, CARD6, SMAD7, POLR2E, MAP3K14, RNF5, NLRP8, NLRX1, RELB, AGO1, DAB2IP, CD300A, IFI27, ADCY3, SLAMF9, PIK3CA, PRKCG, NCKAP1L, CARD11, FOXA2, LGALS2, IL37, GATA6, KDM1A, MAPK10, ATF4, NKIRAS1, PIAS3, KCNJ8, BIRC2, S100A7, PIAS2, IL1RAP, SFTPD, PLA2G2A, GSK3A, PRKCD, VEGFC, SIGIRR, PYCARD, IFNB1, MAP3K5, ARG1, PLTP, TRAF6, PLCG1, NRAS, GPER1, FCN1, EGFR, NLRP9, CCR4, IL19, MARCO, PRKCA, PIK3C3, IFNA13, IL33R, FCGR3A, GRAP2, TRIM14, PRKDC, FOS, ACTR3, CD46, ADCY1, MFN2, DEFA6, UNC5CL, C5AR2, MAP1LC3C, ATF1, IRF8, TRIM26, PTPN6, TRIM47, UBD, PRKACA, PLXNA4, SNX27, EPS8, RB1, KLRK1, SIRT2, IFNW1, ANKRD17, FLI1, BAIAP2, GNAI2, NLRP12, IL32, KLRC2, MOV10, TRIM21, ART1, CEBPE, IFRD1, NCF2, UBB, SIGLEC14, ADCY8, CAMK4, ADCY2, TRIM37, TOMM70, CLEC7A, ARPC5, DYNC2I2, WIPF1, DUSP10, ITGB5, DEFB127, FCER1A, IFNE, TRIM61, CEACAM8, THEM4, MIF, IL1A, E2F6, ELMO1, IFNA21, ELMOD2, AHR, PTPN2, PELI1, TPSB2, ETS1, CXCL12, C6, DNM1L, S100A9, MAPKAPK2, HSPBP1, KRAS, CEBPB, STIM1, JCHAIN, MR1, MAPKAP1, CRKL, C1QA, MS4A2, HRG, CD300LF, JAK1, UBQLN1, CFLAR, BDKRB2, KAT2B, APOBEC3G, NCKIPSD, IFNA7, IRF9, STAT2, RPS6KA2, VPS45, DICER1, IPO7, FCER1G, TPP2, LILRA2, LGALS9, SIGLEC1, TOLLIP, MMP7, DEFB118, MUC1, C4BPA, DUOX2, IRS2, UBA7, HSP90B1, PDGFRB, STAT5A, TYRO3, CLEC4A, SIGLEC7, SKP2, CR1, NR4A3, PAK2, FCN2, PHLPP2, ITGB2, FGF4, PKLR, CCR3, SLC2A11, TGFB1, CLTC, HDAC1, DEFB103B, GSDMA
Column: 13578_2024_1322_MOESM6_ESM.xlsx-Sheet1-Unnamed_2

Paper: PMC11606102
